Paper: PMC12828906
Source: Rummagene, which extracts columns of genes from supplementary tables. Genes are given as human symbols even where the study used another organism, and not in the table's order.

Column: NIHMS2132725-supplement-4.xlsx-ST3B-Unnamed_1
Genes (167): TLE6, KIF26B, EIF2S2, KITLG, EML5, CENPW, KCTD12, IQGAP2, ATF4, NLK, MGAT5, ITPK1, CDA, TENM4, NT5C2, SLC35H1, SCPEP1, INPP4B, CORO1C, HIF1AN, FRA10AC1, POLR1C, PHF10, MPHOSPH6, KIAA0513, RGS10, SFR1, SERPINI1, DOCK4, MTHFD2, ALKBH8, CD276, INSC, SLC24A4, GRN, SEMA4G, PTAR1, RPH3A, MRPS22, CTH, CLEC16A, SLC7A11, CLMN, BCKDHB, CACHD1, WFIKKN2, LRRC17, RNF32, PRR15, SNX8, AP1S2, RCOR2, TC2N, ADCY2, PSMC1, RPUSD3, MRPS33, ARHGAP29, C16orf46, GAN, SUB1, OASL, SH3PXD2B, ANO3, TXNRD2, PCGF2, MTFP1, CHAF1A, SNX30, TTLL7, MON1B, EDIL3, SYNGR1, DUSP4, CEBPB, CCNJL, TSPYL4, DHRS2, THSD7A, BDH1, CAMK1, ITGA9, AMPD3, TMEM17, CYTH3, RFX3, MPLKIP, SH3YL1, BCAT1, NR2F2, PIP5K1B, KCTD16, FBXL7, SLC37A1, PACS1, SYN2, PRKG1, RBM19, OXCT1, KIAA1217, FAM53B, TTBK1, SEPTIN11, TSPAN9, DACH1, BDH2, OPTN, NAA20, HPGDS, TRPM1, FUT1, CHAC2, PRDM11, CKM, TAOK3, JARID2, FAM81A, PITPNC1, ZNF469, RMI2, LGALS8, HOXB7, CNNM1, SERPINB8, PDE4D, MYO1E, EXOC6, SMARCA2, RAB11FIP4, SUDS3, GPR158, TRIM26, HAVCR2, HCN1, RARB, KLF9, TRUB2, CACUL1, DOK5, UQCC5, GPATCH3, GTPBP6, HELQ, MRAS, SV2B, LIN28B, HSDL1, PROCR, TENT5B, FSCN1, EFHB, GXYLT2, SGIP1, ID2, PPARGC1A, LBX1, PRSS12, ZSWIM5, RANBP6, POLL, NCK1, ANPEP, GLIS3, TXLNB, TMEM158, BCL11A, SPACA9

Column: NIHMS2132725-supplement-4.xlsx-ST3C-Unnamed_1
Genes (26): KLHL27, FZD6, AKR1B10, LDB1, SOCS3, FZD1, DNAJC19, ACVR1, GASK1B, ENOX1, ID1, KLF10, TMEM170B, MIS18A, FBL, AHR, PCDHB5, DAGLA, FUT1, MEX3B, PMPCB, RPL15, RPS23, LIPT2, MGST1, PSMA5

Column: NIHMS2132725-supplement-4.xlsx-ST3D-Unnamed_1
Genes (253): NUP54, C2CD5, TLE4, GRM1, NUBPL, SMURF1, KIT, CTSC, ATP13A2, RSPO3, IER5L, SPRY2, MIPOL1, CHRNB4, SPTLC2, BEX3, ADAM12, NDUFAF6, ETV4, ZNF467, SGK1, DIPK1A, CDCA7, MT1B, GPR37, PLEKHF2, LIMK1, EPS8, C2, ETV1, LMO1, PTPRB, GK5, DNAJC13, NAMPT, GOT1, SLC16A7, ZFYVE26, KCNMB4, VANGL2, UBL3, FGFBP3, CEP135, TG, LMTK2, LGALS3, FTH1, PRR5, DIP2C, CIT, TASOR, RNF144A, FMN1, MEGF10, TF, CLCN5, FHDC1, MTF2, GABRB3, GLT1D1, FMNL2, VEGFC, SPECC1, RAP2B, TPD52L1, CAMK2N1, IL15, EMP1, RPS24, MET, HAP1, TYR, ARMH3, UBE2V1, GRK5, CTDSPL, PNPT1, RPS29, LGALS14, DNMBP, TBC1D2, TMEM243, SLC25A13, DMXL2, UBASH3B, GPR143, SPDL1, CRLF2, FUT1, XPNPEP1, TRIM63, MBOAT2, DDX24, SLF2, KLF8, SPINK9, BHLHE41, TEAD4, SLC45A2, ANXA1, PSRC1, RNF213, GET4, EYA1, PLCG2, PWWP3B, RFFL, CDYL, SLC40A1, DAB2, FJX1, DZANK1, UGT8, MASP1, TRIO, CDC42EP4, NOVA1, ABCA13, PPFIBP2, EFCAB9, UCHL1, ZFAND5, FKBP4, MCM10, NMT2, CXXC5, SLC29A2, MNAT1, CCN4, LHFPL2, LYSET, CUBN, STAM, RAI14, ELF4, COIL, GYPC, SLC27A6, HK2, PRSS35, MYO1B, APEX2, MRPL1, PAX9, CPSF2, PARVB, CHEK1, NADK2, NOP10, MSRB2, CYB5A, BNC2, SGCG, YBX3, HIP1, TRIB2, TRPM3, PSPH, LRRN3, CA8, MGLL, DDAH1, SPG21, SLC4A4, DUSP6, CERS6, C5orf52, PAPSS2, GPM6A, MOGAT2, SYNE2, EPHA4, RLBP1, RAPGEF4, ADGRE5, KRABD3, RPS7, FAM117A, LYST, NFASC, CLN3, DNAJC21, NCKAP5L, C12orf75, HYCC1, P2RY2, SGPP1, GCNT1, HPSE, SPSB4, TNFRSF19, MGARP, SPRED2, RBMS3, PLCH1, ZNF277, ZCCHC2, PPP1R16B, MAOA, OSBPL6, PGBD5, PDIA5, IL33, BZW2, LGR5, CASP7, GARIN1B, PPM1E, BTRC, WDR5, RPP30, NFATC2, INTS13, FRZB, NCAM1, COL14A1, ALKBH1, ARHGAP32, SHB, GINS1, ST6GAL1, KIAA0825, RPL22L1, RYBP, LRATD2, ETV5, SLC35F3, SHC4, MAGI3, PUM3, PPP2R3A, GFRA1, R3HCC1L, FAM174B, PYGL, AMOTL1, EID1, RASGRP2, AXIN2, C1QL3, CCND1, KSR1, WNT10A, SLC7A1, STIM2, MLANA, TJP2, KLF15, ABCA12, NCAPG2, PDE5A, SIPA1L3, COL4A4

Column: NIHMS2132725-supplement-4.xlsx-ST3F-Unnamed_1
Genes (32): XAF1, EIF2AK2, PSME1, MOK, PSTPIP1, IRGM, GBP6, HERC6, MOV10, SAMHD1, TENT5A, MITD1, AOX1, OAS2, PARP12, ADAR, NLRC5, FUT1, PARP11, SOCS1, RTP4, SLC30A2, GRTP1, RNF114, IFI35, IFI44, IFI16, OCA2, PARP14, ZC3HAV1, GLIS2, IRF9

Column: NIHMS2132725-supplement-4.xlsx-ST3G-Unnamed_1
Genes (91): TTC39A, NUDT7, TPH2, RCSD1, ALDH3A2, APOBEC1, PTP4A3, ADCY3, F8, IL17D, DDIT4L, YPEL1, INSR, MSI1, ZC4H2, CAMK1D, PCDH19, EPHA3, RHBDD1, KLRG2, PRKCG, LPIN1, RDH14, TECRL, MSRA, SCARF2, TIAM2, GLCE, MGST2, ZIC4, TMEM40, IGSF3, TBC1D8, PIERCE1, ASB2, DVL3, ARRDC3, DGKI, THUMPD2, SLPI, KCNS1, CREM, SEMA6A, DENND2C, SEMA4A, DNAJC12, NEURL3, SLC12A6, SH3BP4, ARHGAP6, P2RX7, NRP2, GSN, CCDC80, E2F6, EDA2R, POMGNT1, MMP15, MAF, CALML4, SOD3, CHSY3, COL2A1, NFATC1, HAGH, WNT5B, SLC36A3, EMID1, NMRK1, TEFM, C6orf58, HMCN2, PLA2G5, PHF11, KLF2, GRAMD1B, UBE2V2, NEURL2, SPINK8, HIF3A, ZNF346, CYP26B1, TCTA, LXN, NLRC4, IL1RAPL1, TBX15, ICAM4, EDARADD, FUT1, CPQ

Column: NIHMS2132725-supplement-4.xlsx-ST3H-Unnamed_1
Genes (98): DPYSL3, CA4, IL2RB, CTTNBP2, TAGLN2, ELOVL4, HLF, NTRK3, AMDHD2, SFT2D3, TCEANC, AIPL1, C14orf180, ASPHD2, ENAH, MLYCD, FAHD1, ADAMTS14, ARFGEF3, MITF, CNTN1, DPF3, EFNA5, SPATA18, SFMBT1, NDRG4, MYO1H, WIPF3, TYRP1, POSTN, ALDH1B1, PMEPA1, EPB41L4A, CYP4F8, CLVS1, CDYL2, CHD5, SYT9, WSCD1, MTUS1, AIF1L, VIPR2, MROH1, RGS7BP, EEF2K, SCML4, HECW2, PDE11A, FRAT2, AKTIP, NOX4, RORA, CCNG1, GRIK4, SLC24A5, GPR157, SLC5A1, ERN1, CLXN, EBF4, POMC, NAT8, ZFAND4, DEPTOR, FAM161A, NDRG1, FUT1, PLAAT3, ARHGAP28, NFIB, PREX2, COQ8A, MTURN, HECTD2, ADAM11, PKIB, SLC38A3, TMEM74B, ACACB, PLVAP, DRD1, SLIT2, ABCC10, HYKK, CHAC1, LAT, AKAP19, BDNF, METTL27, CALCRL, CCND2, ST8SIA5, NID1, FAM171B, ULK4, FOXP2, CDH1, HAAO

Column: NIHMS2132725-supplement-4.xlsx-ST3I-Unnamed_1
Genes (34): CEP112, GCA, ZNF101, CREBL2, CHRNB2, MKI67, RND3, DLX6, FBLIM1, TCF20, EXD1, HYLS1, SUPT16H, TJP1, LMLN, TRIM67, ART1, PDE1C, PRSS16, EML6, SGCD, ABLIM1, LIPE, MAP3K13, E2F8, PPFIA1, FUT1, CABLES1, COPB1, STC1, HIPK2, SHROOM4, PPFIBP1, SAMD5

Column: NIHMS2132725-supplement-4.xlsx-ST3J-Unnamed_1
Genes (211): TBC1D23, ERG, TGM2, TCP11L2, SCAND3, FBXO4, INPP1, METTL13, DNAJC1, NFIX, LOXL4, SEMA3A, NCF2, HSPBAP1, GBX2, DYSF, YPEL2, HDAC9, KCNK5, HPN, NDFIP1, AOPEP, VAV1, SASH1, COL8A1, STMN4, GPR161, MPPE1, PCYT1B, ROBO2, PAG1, SLC41A3, RGMA, NEDD9, SCN7A, NCSTN, FBXO32, ZNF521, PECR, ITM2C, ENPEP, GSTT2B, TCF15, GHR, BRSK2, SLFN13, FGGY, ARHGAP42, PCDH12, HACD4, C4orf54, PLA2G4C, ATP10B, NCK2, SMPDL3A, CST3, NLGN1, SEC16B, CSF1, PKNOX2, PTPRJ, DRC3, TRPC1, YPEL5, MCOLN3, TMEM140, JUNB, ADAMTS6, ARRDC1, IL34, CAMK2A, PLXNB1, PCDH17, RBFOX3, PRKAR1B, PLEKHM3, MAGEE1, MFAP3L, COL11A1, BBC3, DACH2, TGIF1, FBXO7, TNNT2, GNGT2, PURG, CAP1, PNPLA7, ALPK1, ASRGL1, GPC6, RALGPS1, RAPH1, HEG1, PRUNE2, ANKRD10, AHRR, POLN, RCAN2, FAM174A, CIC, GRB14, IL16, CASP12, HLX, TMEFF2, PLEKHG1, DDR1, SCEL, ELF1, ID3, KIF6, UBA7, FGFR3, CD28, NEGR1, CD82, CREBRF, NBDY, ARRB1, GLCCI1, MPC2, THSD1, PDCD4, ATP6V0A2, TMEM100, ANXA6, THBS1, PLSCR4, SLC44A3, LRIG3, BFSP2, PEAR1, JAG1, PTK2B, GLB1L, NOL4L, ESR1, CPA4, ZDHHC9, GREB1, APOD, TSLP, CDK5R1, TTC38, ZNF169, KCNU1, DACT1, FBXL17, KDSR, FLRT3, PRNP, HES1, EEIG1, ANO2, BCAR3, CTSO, ABAT, FUT1, SERPINE2, ACKR3, EFNB1, BCL6, SUSD3, CD46, PMP2, NEU3, IGFBP5, CEP126, ATOSA, KICS2, CYP1B1, ITGA6, ARHGEF7, PER3, S100B, PINK1, MANBA, GAS7, FBXL2, TFAP2B, SMARCD3, IQSEC3, DDO, GUCY1A1, MME, RGS2, SLC49A4, RIPOR2, ARHGEF19, CAPN5, ARHGEF18, KCNQ5, IP6K3, ALDH1L1, GBP2, ABCA8, NREP, CYTL1, SERPINB9, PGRMC2, FBXO25, CALD1, GADD45G, NIPAL3, OLFM3, ADAMTS5, SERPINB6, BBOX1, CAVIN2, SEMA3C

Column: NIHMS2132725-supplement-4.xlsx-ST3K-Unnamed_1
Genes (94): APBB1IP, FUT1, MICALL2, DNAJB4, LIFR, LRRK1, MFHAS1, MSRB3, SPN, HTRA1, OCRL, OSBPL5, CA12, DISP1, DUSP10, PKP2, JADE1, MYADM, TEAD1, TTLL11, FN1, CCN1, PRDX6, MOGAT1, HSD17B7, NOSTRIN, MSANTD1, FHOD3, IL4R, ADGRF4, PARP4, SUCO, PROS1, PDGFA, MAP6, CDH2, MYH9, PDE4B, PCDH7, FGD3, DUSP1, SOBP, ESPNL, BCL2, SERPINA3, TTN, FRG2B, CAPNS2, BICD2, TPM1, PKIA, GNB4, NAB1, TCF4, ANXA2, QSOX1, CCDC149, TLE3, FOS, FILIP1L, KCNK10, SBNO2, COL5A1, FAM131B, IGF1R, RYR1, MAP1B, BIRC2, NTAN1, VCL, LPP, KCNK2, E2F7, S100A6, CSRP1, RGS8, DOCK10, CP, SLITRK2, OLFM1, EPHB3, ATE1, ZNF536, GCNT2, IL1RAP, CNGB1, ARID5B, ADAMTSL1, DHRS3, CFAP100, SPATA13, RUNX1, TMEM123, WDR1

Column: NIHMS2132725-supplement-4.xlsx-ST3L-Unnamed_1
Genes (170): PMVK, ZFHX4, MYO18A, PTGS1, RCOR3, MCUB, RELB, PLAT, MYOM1, DCLK1, CPA6, GSTK1, XPR1, CYP3A5, PFKP, RELT, RGMB, TRPM4, KCNA5, PNCK, ENPP5, LYSMD4, PIK3R1, ATP11C, MAPRE3, PTPDC1, CPM, CDK6, LHFPL4, EVA1C, CSRP2, DBI, KCNH2, ZEB1, CDKN2C, LHPP, IL13RA1, NUCB2, CLSTN1, ZBTB41, CASQ2, ORM2, GRAMD1C, DNAJB14, EHD3, NEIL3, ROBO4, RABGAP1L, AAMDC, CFAP54, ARMCX3, PFN4, GABBR1, ZNF77, DUSP8, KLF5, BTBD16, OLFML3, RUBCN, S100A13, P3H2, TRIM2, CCDC112, HSPG2, ARAP1, PBXIP1, SLC2A9, SCRG1, NMNAT2, AZIN2, WAS, PLD1, HS6ST1, ENPP2, NFIL3, IQSEC2, GPAT3, B3GALT5, EPHB6, GARNL3, ADAM23, FUT1, TAF13, FHL2, SULF2, SYN3, SVIL, TBC1D9, EGLN3, ZDHHC15, ZFR2, MYLK, RAB3A, INPP5F, PDE10A, DDX25, FNDC3B, MVP, MBNL2, TMEM71, SYT4, SLC30A1, GJC3, PLEKHA6, DUSP14, JPH2, OSBPL1A, STOM, PRELP, MYL4, PMFBP1, CELF5, C3orf18, NEK7, DOK7, CLTB, COL9A1, ASCL2, PLEKHD1, CHIC1, ZNF786, NIBAN1, TSPAN2, STK17B, PRRG1, ZBTB18, ZBTB38, PCTP, CDKL2, SCN1B, LIPA, CDH19, THNSL2, HSPB8, DDIT4, FCHO1, MMGT1, AKAP6, TNFRSF9, ADAMTS1, ULK2, LRRC20, KLF6, GDPD5, MCOLN2, CDC42BPA, NDST3, COX20, VWA5A, PRKG2, RGS12, NAGK, BATF3, NUDT6, HSD17B11, NKPD1, IL6ST, VWA1, DTNA, MBP, ALDH1L2, CPEB2, COL6A3, PLCH2, POC1B-GALNT4, CACNA1A, NCAM2, CDK15, IGF2BP3, TNIK

Column: NIHMS2132725-supplement-4.xlsx-ST3M-Unnamed_1
Genes (136): CEP170, TPD52, TAF9B, BRS3, C6orf141, GEMIN8, DGKH, MYL2, CEPT1, SS18, ZNF780A, BCAR1, GPM6B, THRB, C1orf53, JAKMIP3, PRAG1, EPG5, CHST11, BLOC1S3, FAM3C, TFDP1, SPIN4, PDGFRB, RGL1, FANCB, COP1, AUH, EFR3B, MYL12A, SAMD4A, FUT1, PLSCR1, STAT3, VGLL3, LONRF3, PTCH1, TRMT1L, MID2, LRRC8B, SPRY1, MEMO1, CCN2, RFX2, PCDH10, QSOX2, WASHC3, NSL1, SMIM14, PALLD, PHTF2, SPARCL1, TWSG1, HRH1, VCAM1, FYB1, RAD9B, SLC9B1, PGRMC1, KLHL20, OTUD1, INPP4A, ZNF367, BAMBI, ARRDC2, MTTP, SMYD2, TACC2, DAPP1, NEURL1B, CBFB, LAMC1, CREB5, CRIM1, SERTAD1, FOXR2, DLC1, METTL21A, FRYL, FAT1, CDKL5, PDZRN3, CYP20A1, LHFPL6, RUNX1T1, TGFB3, EPB41L2, MBOAT1, RASEF, SERPINE1, FAM20B, EFHC1, PAK3, MATCAP2, UGP2, PHC3, UBE2T, LIPG, NUAK1, SRGAP2B, S100A10, RMDN2, RTL8C, JAZF1, UBE2N, TSEN15, ANTXR2, SOX4, UHMK1, LBX2, PFN2, TSPAN12, BIN1, SUN1, ELK3, MATN2, EML1, MAN2B2, NCKAP5, GEMIN6, PTPRM, LATS2, BAG2, MBNL1, ST3GAL6, BSDC1, PRKCI, PDCL3, CYP2J2, OSMR, MBD6, SORBS2, NOTCH2, ZBTB20, ZNF746, ATP6V0A4

Column: NIHMS2132725-supplement-5.xlsx-ST4A-Genes
Genes (40): LY6E, IRF1, CXCL10, PSME2, EIF2AK2, GBP2, CSF1, TRIM21, ISG20, ADAR, NUB1, TMEM140, TRIM5, PSME1, PARP9, DDX60, IRF9, ELF1, PSMB9, RIPK2, CASP12, LGALS3BP, CMPK2, CD47, HERC6, ISG15, MOV10, CCRL2, DHX58, MX1, IFI35, IFI44, SAMD9L, USP18, TAP1, UBA7, PARP14, RTP4, TRAFD1, PARP12
